Paper: PMC7199631
Source: Rummagene, which extracts columns of genes from supplementary tables. Genes are given as human symbols even where the study used another organism, and not in the table's order.

Column: fonc-10-00521.nxml--Mutated_gene
Caption: and the tumor protein p53 (TP53, 4 mutations) being the most frequently mutated genes (**Table 2**)  Total number of mutations identified in the patients' cancer genomeRASTP53PIK3CATPMTRB1GNASCDKN2AJAK3JAK2FGFR4SMOAKT1SMAD4PMS2
Genes (13): AKT1 CDKN2A FGFR4 GNAS JAK2 JAK3 PIK3CA PMS2 RB1 SMAD4 SMO TP53 TPMT
